Gene lists read by software from the paper's tables and supplementary files (Rummagene). Names were converted to human gene symbols, whatever the organism studied; row order is not kept.

Genes (63): MT-ATP8, FTH1, CA1, RPS2, RPL13A, RPL10, RPS19, RPLP0, TPT1, KRT14, RACK1, RPS27, S100A2, KRT6B, KRT78, IVL, RPS24, S100A9, UBC, ACTG1, MT-ND6, RPS15A, RPS7, RPS12, RPL6, RPL31, RPS15, S100A12, RPL5, MT-ND4, MT-CO1, RPL39, MT-ND3, A2ML1, RPL11, EEF1A1, PRDX6, RPS17, MT-ND1, SELENBP1, RPLP1, RPS6, RPS25, RPS8, MT-ATP6, RPL26, RPL14, HMGCS2, MT-CO2, MT-ND2, RPS11, RPL23A, S100A8, MT-ND5, MT-CO3, RPL23, MT-ND4L, MT-CYB, HMSD, KRT17, RPS20, RPL7A, RPL37
Column: 41598_2018_37397_MOESM8_ESM.xlsx-AUTOREGRESSIVE_D0_VS_D14-Gene_Name
Caption: identified using the AR model were validated independently by qRT-PCR (Fig. 5 and Dataset **S7**)  Dataset S4-(1)

Genes (71): RPS11, RPLP1, EEF1A1, RPL11, MT-ND2, S100A4, RPS12, KRT17, KRT5, RPL19, CA1, RPL3, RPS18, RPS17, S100A8, HMGCS2, S100A12, MT-CO2, RPL5, RACK1, KRT6B, GJB2, RPL17, A2ML1, MT-ND4L, RPS27, RPS8, SELENBP1, IVL, RPS19, TPT1, MT-CYB, RPS24, RPL13, MT-ATP8, MT-ND4, RPS25, RPL6, RPS16, RPL26, RPL23A, RPS15A, KRT14, MT-ND3, MT-CO1, RPL37, S100A9, YBX1, PRDX6, RPL14, RPL27A, MT-ND1, RPS6, MT-ATP6, RPL39, KRT78, MT-CO3, RPL28, S100A2, RPS2, RPL23, FTH1, MT-ND5, UBC, MT-ND6, RPLP0, RPL31, HMSD, KRT15, RPL10, RPS20
Column: 41598_2018_37397_MOESM8_ESM.xlsx-AUTOREGRESSIVE_D0_VS_D1__TRANS-Gene_Name
Caption: identified using the AR model were validated independently by qRT-PCR (Fig. 5 and Dataset **S7**)  Dataset S4-(1)

Genes (63): IVL, MT-ND4L, RPS25, MT-ND3, PRDX6, MT-ND5, MT-ND2, S100A2, MT-ND4, RPS12, RPL11, KRT6B, RPL23A, RACK1, RPL27A, RPL19, UBC, RPL26, HMSD, RPLP1, MT-ND1, RPLP0, MT-CYB, EEF1A1, FTH1, RPL9, S100A9, KRT5, MT-ATP6, RPL10, RPS15, RPL39, MT-CO2, RPS18, RPS2, RPS8, RPL23, MT-ND6, MT-CO1, MT-ATP8, RPL3, KRT17, SELENBP1, RPS15A, RPS19, TPT1, S100A8, MGST3, MT-CO3, S100A4, KRT14, RPS11, A2ML1, HMGCS2, RPL18, KRT78, S100A12, RPL6, RPL13A, RPS27, RPL5, CA1, RPS20
Column: 41598_2018_37397_MOESM8_ESM.xlsx-AUTOREGRESSIVE_D0_VS_D3__TRANS-Gene_Name
Caption: identified using the AR model were validated independently by qRT-PCR (Fig. 5 and Dataset **S7**)  Dataset S4-(1)

Genes (90): RPS11, RPS18, MT-CO1, RPL18, RPL28, KRT14, RPS17, A2ML1, RPL10A, RPL36, RPS6, RPS3, SELENBP1, TPT1, RPL24, RPSA, RPL13A, EEF1A1, RPL17, RPL6, UBA52, RPLP2, MT-ND4, RPS9, KRT16, RPL13, RPS2, MT-CO2, RPLP1, S100A4, RPL32, RPL23, RPL23A, RPL7, RPL38, KRT6B, KRT5, RPS15, RPS15A, RPL7A, RPL26, MT-ND1, S100A9, BSG, RPL5, RPS27A, RPS27, S100A8, RPL27, MT-CO3, MT-ND2, RACK1, MT-ND3, RPS19, MT-ND6, RPL11, FTH1, HMGCS2, MT-ATP6, RPS5, RPS16, MT-ND4L, RPL31, RPL10, RPS12, RPL4, RPLP0, RPL39, PRDX6, RPL8, CA1, RPS24, KRT15, RPS8, S100A12, RPS28, RPS20, KRT17, IVL, MT-ATP8, MGST3, RPS7, RPS25, MT-ND5, RPL37, RPL18A, UBC, MT-CYB, RPL3, S100A2
Column: 41598_2018_37397_MOESM8_ESM.xlsx-AUTO_D0_VS_D7_W_B29__TRANS-Gene_Name
Caption: identified using the AR model were validated independently by qRT-PCR (Fig. 5 and Dataset **S7**)  Dataset S4-(1)

Genes (73): MT-CO3, KRT78, YBX1, KRT5, MT-ND4, RPS15A, RPL13A, MT-ND1, RPS2, KRT17, RPL23A, RPS17, RPLP1, RPL5, RPS7, MT-ATP8, RACK1, MT-ATP6, MT-ND4L, KRT14, RPS27, MT-CO1, RPS19, MT-CO2, MT-ND3, RPS8, RPS27A, RPL11, EEF1A1, FTH1, MT-CYB, RPS11, RPL31, MT-ND5, RPS20, S100A12, RPL27, SELENBP1, RPS3A, RPL37, PRDX6, RPL4, S100A8, MT-ND6, TPT1, RPS16, RPS24, HMGCS2, RPL39, MGST3, RPL27A, MT-ND2, RPL17, RPL18, S100A9, RPL10, S100A2, UBA52, RPS18, RPL23, UBC, RPL26, RPS12, A2ML1, RPL32, RPS6, RPL24, S100A4, RPS25, CA1, IVL, KRT15, KRT6B
Column: 41598_2018_37397_MOESM8_ESM.xlsx-AUTO_D0_VS_D7_WO_B29__TRANS-Gene_Name
Caption: identified using the AR model were validated independently by qRT-PCR (Fig. 5 and Dataset **S7**)  Dataset S4-(1)

Genes (67): RPL28, MT-ND2, RPS2, RPL14, KRT6B, RPS8, SELENBP1, RPS11, RACK1, MT-ND6, MT-ND4, RPS28, S100A12, RPL11, FTH1, HMGCS2, RPS12, MT-CO2, RPL23, RPS20, MT-ATP8, RPS17, PRDX6, RPL31, RPL7A, RPL39, RPLP1, RPS24, RPL18, IVL, RPL27A, TPT1, KRT15, S100A2, MT-ND3, RPL23A, RPLP0, A2ML1, MT-CYB, S100A9, EEF1A1, MT-CO1, MGST3, RPL18A, MT-ATP6, RPS4X, KRT14, RPL27, RPS7, CA1, MT-ND5, RPL5, S100A4, UBC, RPS10, KRT17, RPS15A, S100A8, RPL13A, RPS25, MT-ND1, MT-CO3, MT-ND4L, RPS16, RPS18, RPL10, RPS27
Column: 41598_2018_37397_MOESM8_ESM.xlsx-AUTO_D0_VS_D14__TRANS-Gene_Name
Caption: identified using the AR model were validated independently by qRT-PCR (Fig. 5 and Dataset **S7**)  Dataset S4-(1)

Genes (24): RPL32, RPS2, RPLP1, MT-ND6, RPS8, RPS17, RPS29, RPS24, RPS7, RPL31, S100A8, RPS11, RPL37, RPS20, S100A12, RPS12, S100A2, FTH1, UBA52, RPS28, RPLP0, PRDX6, RPS16, RPL23
Column: 41598_2018_37397_MOESM11_ESM.xlsx-AUTOREGRESSIVE_D0_VS_D1-gene_short_name
Caption: Dataset S4-(4)

Genes (22): S100A8, MT-ND6, DAPL1, RPS8, RPS11, RPS2, RPL37, RPS28, RPLP0, RPLP1, FTH1, RPS14, S100A12, RPS15A, RPS17, RPS12, HMGCS2, RPS20, RPL28, RPL23, RPL27, RPL11
Column: 41598_2018_37397_MOESM11_ESM.xlsx-AUTOREGRESSIVE_D0_VS_D3-gene_short_name
Caption: Dataset S4-(4)

Genes (33): PRDX6, RPS27, RPLP1, FTH1, RPL27, RPS20, RPL37, RPS24, RPL19, RPS17, RPL32, RPS2, RPL31, RPS11, RPSA, RPS28, S100A12, RPS29, MT-ND6, RPL18, RPL23, RPS15, RPS8, S100A2, UBA52, RPS12, RPL11, S100A8, RPS18, RPL8, RPS3, RPS7, RPLP0
Column: 41598_2018_37397_MOESM11_ESM.xlsx-AUTOREGRESSIVE_D0_VS_D7_W_B29-gene_short_name; 41598_2018_37397_MOESM11_ESM.xlsx-AUTOREGRESSIVE_D0_VS_D7_WOB29-gene_short_name
Caption: Dataset S4-(4)

Genes (27): RPS18, RPL11, RPL23, RPL37, RPS11, FTH1, RPL31, RPLP0, S100A8, RPS20, S100A2, TPT1, RPS24, MT-ND6, RPLP1, UBA52, RPL13A, S100A12, PRDX6, RPS29, RPS12, RPS27, RPS8, RPS2, RPS7, RPS28, RPS17
Column: 41598_2018_37397_MOESM11_ESM.xlsx-AUTOREGRESSIVE_D0_VS_D14-gene_short_name
Caption: Dataset S4-(4)

Genes (449): SLC25A11, MISP, BCL3, CDKN3, MAP3K8, GEMIN7, PLAUR, PSRC1, ID2, CCNA2, IL36A, CTSL, KDR, ATIC, SLIRP, LRRC3B, TMEM42, POSTN, KRT8, DUSP7, UNC119B, ECHDC3, CSAD, SRF, PIGH, DUSP15, POLR2I, ECI1, EIF1, CD99, PDP2, SPDYA, KRT19, ETS2, UBE2C, SREBF2, FXYD1, PHGDH, IL36B, RAMP1, CDCA8, ISOC2, HMGB2, GTSE1, GSTM1, FOXA1, ECSIT, TRMT44, PSPH, RCAN1, TOB2, SPATA24, PRRT4, MAOA, FCMR, SDR16C5, SLC15A4, H1-0, MYL6B, IL13RA1, EPHA2, FGFBP1, SPAG5, SERTAD3, PBK, NMRK1, ESRRA, SLC25A25, SMIM15, BPHL, TMEM165, S100A4, PCBP2, TAPBP, TRADD, B3GNT6, MRPS11, MRPS25, TRIM28, EMC3, IL17D, LRP3, FRRS1, GJB6, KLF6, ZNF646, NDUFV1, CNTROB, LYPLA2, AKIRIN2, INSIG1, PRSS27, TMEM176B, NME3, BCAP31, TGFBI, SAYSD1, GAMT, RARA, LTB4R2, CLN8, CENATAC, NCAPH, VAMP5, BIRC5, CWH43, DUT, MND1, S100A5, DPY30, LGALS9, DESI1, SLC25A33, KIF22, FEM1B, DBI, ISCA1, ANKRD22, BEST2, HAX1, ATF3, SLC10A6, CAPG, DLGAP5, LPO, CLSTN1, MCRS1, BCL10, B3GNT7, NR1I3, CLDND1, IFT27, PMF1, TAF10, ANKRD9, ERRFI1, FKBP2, RND3, AURKB, LYRM4, MBNL2, OSGIN1, H1-2, DNLZ, MORN1, APOD, PRDM1, PPID, CCNF, POLR1F, SERTAD1, KMT2E, CKAP2L, MRPS34, PFKFB4, CCDC28B, ITPRID2, BHLHE40, PPP1R15A, TPX2, CKS2, CCN1, TARBP2, CIST1, TMEM164, KRT5, PGF, RACGAP1, NCMAP, ASPG, LXN, TEAD1, FCER1G, SERINC2, MBLAC1, ABHD8, TMEM204, OGFR, CDKN2B, PTTG1, HJURP, H2BC21, ATPSCKMT, NUSAP1, TMEM147, CIRBP, PKM, SELENOS, NCAPD2, KRT35, MCL1, SLC44A1, MKI67, CD44, USP21, PLCXD2, PLOD1, CDK1, BORA, ATP6V1C2, SNRPA, RNASEH2A, ANP32B, PLK1, EGR3, ZFP36L1, WFDC5, HBEGF, MXD3, TACC3, KIFC1, TOP2A, GAPDH, RAD21, PPP1R15B, H2AC6, BUB1B, MRPL20, THAP7, COPS9, BMP2, TESC, JMJD6, HDHD5, LMF2, SLCO4A1, RHNO1, ATP6V0A4, EFNB1, MIDN, GLUD1, MYO5A, COMMD4, CA1, GSTM4, CHCHD4, DCUN1D2, TIMP1, APIP, GRHL3, TMED1, TRAPPC6A, AMDHD2, KRT6B, HERPUD1, CIAO2A, ATXN7, PTGR3, ASS1, KIF11, CENPF, EIF1AX, EGR2, RAB20, ZNF33B, TRAF2, SNAI2, GMFG, PIMREG, SACK1D, USE1, RRM2B, MRPL23, ARG1, CLTB, PML, NEIL1, H2AZ2, COMT, EME2, NDEL1, FMO5, CMTM7, SSNA1, NEK2, YIPF4, RPS23, CDC20, MAP4K1, IGFBP2, COQ10B, TMSB4X, RGS1, FUBP1, PSAT1, STAT3, PRC1, COPE, OVOL1, DSP, PHLDA1, KRTCAP2, SIRAL2, MRPS23, ACTB, LGALS1, RRM1, LY6D, GABARAPL2, ELN, CDC42EP5, IGFBP6, SACK1C, MAFG, C1D, VEGFA, BAG5, LRRC28, ECT2, DNAJB9, TUBA1B, CCR6, IER2, RAP2B, MBD3, DUSP6, H1-3, CSRNP1, MAFF, SLURP1, MTLN, RAN, MCAT, DENND1C, FNBP1, PHF13, ICAM2, RPL7L1, MKRN2, ZYX, FA2H, NUAK2, SMDT1, REXO2, PRXL2A, EREG, HMGN5, SELENOK, PCLAF, TUBB, LRBA, IGSF6, AKIRIN1, TENT5C, HYOU1, TROAP, GPI, ZFAND6, TXNDC17, ODC1, RHOB, BMP1, CENPT, VHL, UQCC3, TNFRSF10D, TSPO, IFITM2, NAXD, TUFT1, FOSL1, AZGP1, TRIB1, F2RL1, NDUFS6, SCAND1, CCNB2, TBC1D10A, SPSB1, SPC24, TIPE1, LDHA, HS3ST6, CDCA3, SFRP1, SERPINB2, JPT1, TMEM100, CENPM, TMEM171, UGDH, TIPE3, KIF20A, HMGB1, CCNB1, ITGB4, ADORA2B, MAFB, KPNA2, AURKA, ATP5MC3, SLCO2A1, ANLN, RNF5, AUH, MAFK, BTG2, CKAP2, TBCD, RPS29, THAP11, GOLM1, PLEK2, EPS8, TXLNG, MCRIP2, CYYR1, CCDC106, MFSD2A, UFSP1, PNRC1, KLF10, SFTPC, ANXA2, CDC25B, DEDD2, EMP3, KIF23, HACD2, RYBP, STAM2, FOSB, HSPB8, CRYAB, EXOSC4, BET1, ALG5, CCRL2, IMP3, PIK3R2, ESPL1, H1-10, MUC1, ARL5B, EMCN, KRT36, IL18BP, CSNK1E, LRRC8E, FANCL, TPPP3, TJP3, PLPP3, KPTN, KIF2C, SLC20A1, AEN, DES, RHOD
Column: 41598_2018_37397_MOESM6_ESM.xlsx-EDGER_D0VSD1-gene_short_name
Caption: biases in both static and dynamic methods by pipeline 2, using pooled data (Dataset **S5**)  Dataset S3-(3)

Genes (918): RPS26, APRT, RENBP, NAA40, RASIP1, NUDC, PPIF, POLR2I, POLD4, ADGRF4, SURF1, RPL3, ISOC2, ECHDC2, ERI3, ISG15, SLC9A2, CLDN5, MRPL28, COQ4, PSAT1, UBE2L6, OVOL1, TPI1, RPL10, NSMCE1, HACL2, ASPSCR1, PHGDH, PSMB8, MSMO1, METTL27, GUK1, NFKBIL1, PRDX5, PAM, CYCS, TTC38, PCED1A, SELENOO, PIP, SUCO, CCER2, CTSZ, ETFB, RABL6, CSKMT, JOSD2, RPS28, C1QA, AKR7A2, TIMM17A, STARD5, NFIL3, BGN, RPL38, MRPL10, AAMDC, CXCL16, CASTOR1, INO80B, PSMB6, FNBP1, INSIG1, FADS6, RPS10, TMEM222, COX14, BACC1, CNDP2, TPRG1L, NUDT16, IFITM3, ERCC1, POLR2G, UPP1, DGCR6L, HS3ST6, FAU, MRPL11, TMEM101, CD52, KCNN4, MVB12A, PSMB3, MUL1, RPL31, PHB1, RPL30, PSMG3, SLC20A1, CAVIN3, PQBP1, NME3, SHMT1, PGLS, MRPL52, CINP, UFSP1, BCL2L13, PTGDS, EIF4EBP3, RNASEH2A, ATP6V1C2, PIGL, RPS9, PRPF19, COL6A2, ATP5MJ, CST3, ATOX1, GPSM2, GMPPB, CIAO3, DRC12, NOS3, STOML2, NDUFS6, MRPL58, TMEM234, CYBA, PSMC3, RPS15, AK1, DUSP23, PABPN1, ELOB, GALT, PMVK, MTX1, ETS2, HSD17B10, BAD, MAOB, PYCR3, COL6A1, DDRGK1, GSS, PSMD8, ZDHHC4, KCTD11, SLC3A2, ALDH2, ATP6V0D1, FCER1G, MARVELD1, ARMC7, TYROBP, NDUFAF3, BLOC1S1, CUEDC2, TRMT61A, C1QC, CD320, SERTAD3, IFT27, NQO2, RPL24, NYAP2, MPST, NUDT14, FXYD1, DDX49, ARFRP1, MAOA, CLEC3B, ZNF581, LMF2, FADD, YWHAG, PTGS1, TFIP11, IFITM5, GADD45A, RASSF7, CBY1, KCNK6, ATP5MC2, RPL13, PRXL2B, GJB6, SPINK5, GDPD3, EEF1G, S100A1, C2CD2L, MIDN, ELF5, IMPA2, PGAP6, PYCARD, KRT19, PIM3, USE1, FBXL15, LGR6, WBP1, MRPL23, TANGO2, DCTN3, STX10, VWF, PDK3, RPS14, HYI, MAP1LC3A, FBXW5, KRT80, RGS1, LITAF, TMEM40, DKKL1, SNX8, B9D1, MED29, EEF1D, PIN4, MOB2, HSPB1, CRNN, NDUFS3, ABHD17C, STRN3, ATP5F1D, DPCD, SORBS3, FUOM, MXD3, APOM, FXYD3, MAT2A, SPATA20, CARHSP1, VAMP5, NFIC, DERL3, AP2S1, LSP1, FAH, ELMOD1, P3H4, COX6B1, TFPT, RPL18A, RPS2, ARFGAP3, DHRS7B, TIMM8B, COX6A1, MKNK2, GPAA1, COMMD9, SH3BGRL3, SPC24, NDUFS8, IDH3G, IGFBP2, IMPDH1, SIRAL2, FASTKD4, SLC33A2, NDUFA11, EGR2, RAMP2, STX8, TMPRSS13, DTYMK, TRIM28, ADCK5, LAMTOR2, PIN1, AMDHD2, ESD, AURKAIP1, CRACR2B, C1QB, DDT, RPL18, KRI1, NUDT1, THAP4, MRPS25, RPS19BP1, RPLP2, GTF2F1, ACOT8, SLC67A1, PTGER4, SURF2, RHBDL1, ACAA1, HINT2, NEDD8, RETN, CNTROB, PRSS2, EIF6, HDAC10, GPC1, SMDT1, GPX4, C1QTNF12, SLC25A1, PISD, APOE, DYNLRB1, GSDMC, SNRPD2, ANAPC11, ABHD11, UBE2V2, SSR4, CHMP2A, NAPRT, TMEM229B, TMED1, BCAP31, MRPS11, MIEN1, ATF5, ARL2, C1QTNF5, EMCN, TRAPPC4, COQ7, CHID1, RPL35, MPG, OTUB1, PTOV1, RPS18, FOXA1, MTFP1, RPL5, DNPEP, CD74, GNB1L, SLC25A11, SLC41A3, RPL23A, CHST4, NUDT22, RPL27, POP7, LSM2, NUDT16L1, UXT, HAX1, UBL4A, LYPD2, CPT1A, RPL6, RPL36, PTPRCAP, CHKB, NOXA1, PLBD2, SELENOW, MEPCE, GSTA5, MRPS2, CD82, CALML5, TMC4, PMPCA, SERPINB6, KLF12, RPLP0, ISYNA1, ATP5ME, COX7A2, LAMC1, GRHL3, HIGD2A, ACLY, DHPS, DUOX2, SCNN1A, ALKBH6, MRPL24, FXYD6, TRAPPC5, IL22RA1, GJB2, RPL32, RPL39, ZNF580, MESD, TMEM205, TXNRD1, COA3, POMC, H2AJ, RABGEF1, ELP5, AFDN, ARG1, NSUN5, SMS, TCIRG1, RAB25, GPS2, CYP51A1, FASTK, VEGFB, RPUSD3, PPFIA1, FTL, TIPARP, YIF1A, RANGRF, FAAP20, COX7A1, RPL27A, WNT5A, GTF3C5, PPARD, RPL10A, CFD, ASCL2, EFNA1, PRDX6, NOSIP, S100A5, TMEM258, BRI3, ITPA, MRPL36, SPARC, RPS17, GSTK1, NCK1, PRLR, TDRP, KRT36, MRPL12, MEA1, EGLN3, BLVRB, H2BC21, SLC35H1, MNMIP1, EPHX1, TICAM1, HSD17B8, CNPY3, SCRN2, SERTM1, SAT1, ANTKMT, CAMK2N2, ERLIN1, GFUS, UFC1, GPR143, RPS27A, PYGB, GCHFR, PSMB9, RCN3, EIF4EBP1, PRSS27, SPON2, ARHGDIA, TECR, TBCD, ADAM15, CYC1, DPT, SNX17, S100A13, GNL3, RING1, PDLIM4, PTGES3, PCYT2, IDH3B, NOLC1, ARRDC1, AGTRAP, ODC1, RPL8, SLC5A2, SHISA4, ROMO1, NDUFS2, CENPV, FIBP, ZNF428, LPAR2, EPHA1, PRXL2A, GSTM1, ZNF593, EEFSEC, PLP2, TMEM141, RIGI, TREX1, NDUFV1, TRMT2A, ARRDC4, BOP1, DIPK1C, SSR2, PNKD, PTPA, ARRDC3, GMPPA, CYTH2, PSME1, VPS28, LIN37, SLC5A6, BHLHE40, TSPAN4, AIP, NDUFA7, PFDN5, CLSTN1, PPP1R10, GRK5, RPS16, PAQR6, HMGCS1, TST, S100A4, TKFC, U2AF1L4, TMEM160, PTK6, TGM2, TIMM17B, SSNA1, DNAJC4, ZDHHC3, ACADVL, ARL4A, GPR35, MAPK8IP1, NELFE, GET3, TMEM125, CUEDC1, ARHGEF16, NOP58, S100A16, LRRC14, TRAPPC1, GSR, CYSRT1, ACADS, SCO2, PPP6R1, CST6, KCNK5, ZSWIM7, CORO1B, PRKCSH, SWAP70, TPGS1, GAMT, UBXN1, ABTB1, ALDOA, MCRIP1, SDF2L1, MYL6B, MRPL2, FAM234A, MTFR1, HDHD3, IER5L, FUT4, AQP5, HK1, TMEM223, ELOF1, TOB2, PSMB10, MCL1, MIF, AAAS, TPM4, SELENBP1, CDK5, RPL28, NDUFS5, TMC6, NDUFB7, MATK, RPL37A, ERGIC3, UQCR10, RHBDD3, RALY, HADH, TBL3, COX5B, PUF60, SIVA1, PPIB, CCDC85C, RPS3, ERRFI1, CCL14, RPS7, DCTN1, CDPF1, DHRS1, PIGQ, DHRS7, SACK1G, POLR2F, CYP1B1, PLA2G4F, STUB1, ACO1, POLR1D, PLBD1, UQCRQ, RIT1, JCHAIN, SNX3, MVD, CCS, ADSS1, VPS51, TNP2, C1GALT1, SFTPC, CXXC1, IFI6, DPM3, PRDM1, CLN8, BOK, MED11, DRAP1, VPS25, RPS8, RPS19, DNPH1, SLC35D4, MYL6, SMARCD3, RNF208, NDUFA8, ENDOG, TMEM147, CYP26A1, THAP7, PCF11, LAMP1, MRPS34, MCRIP2, ZNF414, BCL7C, HBQ1, MTLN, BPNT2, GSTP1, KRT35, IL36RN, CSNK2B, SLC25A21, SQLE, D2HGDH, RAPGEF3, CD2BP2, EBP, ARF6, NDUFB11, C8G, PLIN2, NUS1, VARS1, CCL21, MRPL41, CTSH, PARP10, PAM16, SAMM50, COPS6, MRPS18A, EVPL, UQCR11, JARID2, RFNG, BAG6, IFI27L2, YIPF3, PKP3, EIF3D, TRIM47, KLC3, PSMC1, SERINC2, KRT5, AP1G2, TIMP1, GSTA1, LGALSL, CDC42EP5, ZDHHC12, GALE, COX8A, CCDC124, CISD3, PER1, NLE1, AP4M1, UQCRC1, PARVA, CTSK, ETF1, PRSS35, REX1BD, LRPAP1, RTF2, AHCY, C1orf122, LIG1, TRAPPC6A, NICOL1, NT5C, SMARCB1, GGT5, HBEGF, METTL22, ACSF2, MFGE8, TIMM50, SLC30A1, TPPP3, ALDH1A3, RPS5, COX5A, MICOS13, FIS1, HDAC11, SELENOM, MRPS12, ATG4D, INF2, ATF3, CYYR1, ALDH4A1, LRRC26, EPN3, LAD1, PLPP3, UBE2G2, OXA1L, DENND6B, TXNDC5, UBA52, NDUFS4, LYRM4, NFIX, ALOX15B, RPL13A, TCTA, STXBP2, B3GAT3, RPSA, HRAS, EEF1B2, RPL14, MACROD1, IGFBP6, BSG, CTU2, PSMB7, PSMG4, PTMS, MRPL27, NR4A1, PEX11G, FKBP8, ARL6IP4, SPG7, NDEL1, INKA1, SNRPB, RPS29, IRF7, TMEM120A, RPS27, MGST3, ZMAT5, TSLIG3C, ABHD14B, RPS12, OGDH, PHPT1, DAPL1, UBA7, PMF1, ANKRD22, STAP2, RPL15, COPE, HPCA, TSPO, ECSIT, PPP2CA, GSPT1, LAMTOR4, SLC10A6, ATP1A1, RPL19, EEF2, ZNHIT1, EHD1, NAXE, ZNF598, RPS20, KRTCAP3, FLT3LG, GLUL, VIM, RNASEH2C, RABAC1, EIF3K, PUSL1, ADRM1, COMMD4, PSENEN, ACY1, LPAR6, CHCHD5, CDO1, SNRNP25, KLF10, S100A2, NDRG1, CTTNBP2, NENF, RRAS, CIST1, ADORA2B, GALK1, SLCO4A1, URAD, SYS1, MRPL40, MRPL54, CES2, PAFAH1B3, NDUFS7, FAM43A, CRYBG2, GFER, GABARAP, MGP, C1orf116, RPL7A, ATP5MC1, AUP1, NUCB1, IVD, LGALS1, DPM2, VAMP8, SIRT2, COXFA4L2, PELP1, ARGLU1, ABHD8, MYL9, RPS11, CBR3, ZNF358, POSTN, PDE6A, NOL12, COX4I1, YIF1B, EIF3G, XAB2, EXOSC4, RPL4, CHCHD10, EXOC7, CRIP1, RFXANK, NOP53, IGFBP3, GLYCTK, TAF10, THAP3, DNLZ, PLA2G3, KHK, IRF3, COQ9, PHYHD1, HIF1A, SC5D, NUDT8, POLR2L, NDUFA13, GSC2, RPL29, CCDC167, SIRT6, SLC2A4RG, ZBTB48, PNKP, PRDX2, CHP1, ARSA, IGFBP5, ETHE1, TGM5, GPANK1, RPS21
Column: 41598_2018_37397_MOESM6_ESM.xlsx-EDGER_D0VSD7_W_B29-gene_short_name
Caption: biases in both static and dynamic methods by pipeline 2, using pooled data (Dataset **S5**)  Dataset S3-(3)

Genes (364): VHL, TMPRSS13, SLC25A12, CDKN1A, CAMK1, TMEM161A, CD9, WNT5A, ERF, MAOB, LRAT, EGR3, DUOX2, LPAR2, H2BC21, LRRC3B, KLF10, TPM4, CXCL14, ITGB4, PCBP2, NHERF2, ZC3H12A, JCHAIN, KCNK5, RGS1, ASCC2, CDS1, MFAP4, ST6GALNAC2, LARP7, SFRP1, DDX17, KBTBD4, EXOC3L2, ZNF217, EGFR, BCL6, AVPI1, DUSP6, SSH3, CLDN7, PRDM1, SUSD2, ZNF598, GSTA1, RASL11A, H1-0, GPR3, SRSF2, NOC2L, CYB561D1, PHLDB3, CLDN4, KLF4, ATF3, DHRS7, GLUL, TCEA3, HSD11B2, ACTN4, VAPA, NDFIP1, RCAN1, TNFSF9, PLCXD2, MESD, PPIF, ARRDC3, PLA2G3, EIF3D, IGFBP3, IL1A, CBX4, HSPA1A, TRIB1, TMA16, RPS8, PPP1R15A, LRRC8E, TGM5, F2RL1, GSTM4, POMC, AHCY, CIST1, ID1, ID2, GRN, SIRAL2, MUC1, DUSP1, ERRFI1, MAP7D1, TUBB6, AOX1, PHF13, UQCC6, TXNDC5, DYRK3, HMGB1, ICAM1, PITPNA, CAMSAP3, BTG2, RPL21, NOCT, CHP2, PDE7A, DEDD2, DUSP7, TICAM1, CRYBG2, JUNB, ECM1, TRIM35, SERPINE2, GFRA2, RIGI, SLC25A37, MPDU1, THBS4, RND3, ZFP36, PRPF38B, SORT1, DHRS11, SNRNP48, GPS2, MKNK2, PAPLN, APOD, CDKN2B, PHLDA1, TENT5B, KRT35, GPANK1, ZNF581, SLCO4A1, BPNT2, PLEKHG6, CS, COQ2, SERPINF2, EFHD2, DDX46, ATP6V1C2, LASP1, EEF1A1, SLC5A10, DST, DUOXA2, BCL3, APEX1, MRPL10, SDHD, CKB, LMNA, MT1E, ULBP3, SULT2B1, PIM1, TENT5C, TOB1, PIM3, OSGIN1, GJB5, SLC35G2, IVD, GRK5, PARVA, CHI3L2, BAAT, HK1, LUC7L3, TOB2, DVL1, SFN, CTTNBP2, EGR1, SGK1, IDH3A, GATM, VMP1, RPL4, TTR, SLC31A1, MAT2A, MFSD2A, MAFG, AQP6, RPL7, PPRC1, PNPLA2, CTSA, PLXNA3, CMBL, TRD, SACK1G, IER2, STEAP3, MMP2, IGFBP2, MCL1, PLIN3, RPL19, RPS4Y1, CSRNP1, SLC30A1, TJP3, CD68, BMP2, ACTB, JUN, RARA, FOS, EGLN3, SRSF6, HOXC5, CD3G, P2RY2, RNF41, BHLHE40, EDN1, FAM174B, STAT3, RPL32, B4GALT4, CTXN1, RPL18, RPL6, NXT1, AKIRIN2, NQO1, NOTCH3, ODC1, FABP4, BRMS1, CD74, COQ7, EPHA2, PPM1L, PPP1R18, GGT5, RPS6, TTLL10, GIPC1, NHP2, GPR39, YWHAG, ZYX, CD3D, PABPN1, CSAD, GRIN1, HBEGF, UPK3B, MTA2, SCRN1, PLAUR, SARAF, ETS2, NIP7, GRHL3, YIPF3, OVOL2, EGR2, RHOB, TRABD, RPL5, DHRS12, MAPK8IP1, RMDN3, MRPS31, PRDX6, RNF121, ZNF385A, TNFRSF12A, SLC20A1, SQSTM1, RPS12, IGFBP4, ACO1, DUOXA1, UBXN1, NYAP2, CNTROB, PCF11, RPL37A, MAOA, PTGS1, EIF3E, TMEM88, CYP1A1, ACAP3, MYC, HNRNPD, PMVK, SFT2D2, JMJD6, SOAT1, C2CD2L, CD99, CXCL16, NHERF1, WDR83, EFNB1, CCL5, AREG, PIP, LGALS3, PTGER4, MYADM, C3, KRCC1, ADORA2B, POSTN, MRPL11, ELOVL1, RTL8C, RPS3, PCGF3, NFKBIZ, SEMA3F, SAP30, RPL27, PDK3, RPS17, TGM2, LAPTM5, IER3, GADD45A, IGLL1, WLS, SOCS3, NR4A1, PRXL2A, MAP3K8, SERTAD3, SQLE, PRLR, MID1IP1, RPL24, PER1, FAM43A, COLEC12, CTSK, DUSP3, SUCLG2, PGAP6, IGFLR1, PHF12, SLC25A25, ZFP36L1, OVOL1, PRICKLE3, TDRP, GSTM3, SEL1L3, FOSL1, CRABP2, FOSB, NAB1, MIDN
Column: 41598_2018_37397_MOESM6_ESM.xlsx-EDGER_D0VSD14-gene_short_name
Caption: biases in both static and dynamic methods by pipeline 2, using pooled data (Dataset **S5**)  Dataset S3-(3)

Genes (346): MXD3, LRRC3B, CKS2, PHLDA1, DDB1, AURKB, PCLAF, TTLL12, UBE2C, MTCH2, HJURP, LYPD6, BIRC5, RHOC, NONO, TXLNG, RHOB, PRC1, MKNK2, FRRS1, ANXA2, ODC1, TUBA1B, DLGAP5, JMJD6, PNRC1, PTGR3, KRT5, ATIC, PSAT1, AZGP1, SRF, EMC3, KIF20A, AHNAK, SSRP1, TOB1, SIRAL2, CD9, LY6D, NEK2, ABHD8, DSP, CDC25B, CSRNP1, HBEGF, ZYX, ETHE1, GAPDH, SIAH2, SLCO4A1, H2BC21, CLN8, REXO2, TJP3, GLUD1, TGFBI, BHLHE40, BTG2, ATXN7, KTN1, PLOD1, EMCN, SLC10A6, FKBP4, MUC1, CSAD, RARA, GPI, HSPA5, ITPRID2, HES1, SACK1D, LAMP1, BUB1B, KPNA2, ECT2, DHRS7, CCNB2, KIF15, EGFR, ZFP36L1, UGDH, H1-10, KIF11, ASS1, SERTAD3, PCK2, KLF6, AK2, PSEN1, RGS1, MYO5A, ATF3, ERRFI1, ANLN, BICDL2, GRHL3, DUSP7, CRYAB, B3GNT7, LPO, EGR1, BCL10, SELENOS, POLR1F, CKAP2L, SERPINB2, TNC, DNAJB1, SPC24, ARL5B, STUB1, S100A5, LGALS1, SYNE2, GANAB, ARG1, LYPD3, TIPE1, DUT, UNC119B, BEST2, BUB3, NUSAP1, UBALD2, ID2, SPSB1, CCNA2, AGPAT2, PKM, CAV1, COL17A1, NR4A1, HSPB8, MKI67, H1-2, RND3, ECHDC3, APP, TOP2A, RCAN1, DESI1, JCHAIN, CDC20, LGALS9, BMP1, CTSC, ADORA2B, GSTM1, BAG5, WFDC5, SFRP1, CKAP2, EPHA2, CD109, RNASEH2A, RAP2B, MYC, FANCL, PSRC1, AKIRIN2, CENPT, CDCA8, CENPM, AURKA, WLS, CLDND1, IGFBP2, RYBP, HMGB2, GTSE1, SLC25A33, CCDC106, TIMP1, PRDM1, SEMA3B, PIK3R2, PTTG1, KIF23, MAP3K8, PDP2, CDKN2B, CCN1, PLAUR, SLC20A1, MYL6B, CLDN4, ANKRD22, DUSP6, HNRNPUL1, DEDD2, TMEM171, AKIRIN1, KRT36, CCNF, TXNIP, CLDN1, BET1, EIF1, ACTB, UMPS, HMGN5, CD99, KDR, H1-0, TRIM28, COQ10B, PYGB, MND1, FMO5, MFAP4, CENPN, BORA, LGALSL, PPID, PCBP2, PPP1R15A, TPM4, PNPLA2, MTHFD1, MIDN, CAT, KIFC1, CTNNB1, OSGIN1, TIPARP, PPIF, TPX2, ZFP36, DES, TYMS, ESPL1, CDKN3, CENPF, TUFT1, CCNB1, NCAPD2, AIFM1, SDR16C5, KIF2C, BMP2, DBI, GSTM4, ETS2, IGFBP6, LRRC8E, JUN, PRXL2A, BCAP31, BCKDHB, MAOA, PMF1, RHNO1, PLPP3, SPTSSA, STAT3, PRSS53, AEN, RRM1, CLPTM1, B3GNT6, POSTN, KLF10, CIRBP, FH, CLSTN1, MCL1, KIF22, AREG, YWHAG, WARS1, H2AZ2, CYYR1, H1-3, TMEM165, DAPL1, PTDSS1, BCL3, KRT6B, SACK1C, LRRC28, RAD21, OAF, PLK1, PIMREG, BUB1, CD44, IRF6, NCAPH, HERPUD1, ANXA5, SPAG5, LXN, PXMP2, PIM1, PHGDH, TROAP, FUBP1, MISP, PRSS27, EIF4A2, KRT35, SFN, ITGB4, TRIB1, NDEL1, RAB18, CDK1, SKA2, TACC3, PERP, FGFBP1, MYADM, CDCA3, COMMD4, FXYD6, PIM3, SNAI2, PPP1R15B, ICAM2, HSPA1A, CDC42EP4, SLC25A25, PBK, TUBB, CUEDC1, TOB2, CDC42EP5, LDHA, HMGB1, FEM1B, KRT19, ID1, KLF4, RACGAP1, FOSB, FOSL1, KRCC1, EFNB1, LMO4, GJB6, PFKFB4, OVOL1, FNBP1, F2RL1
Column: 41598_2018_37397_MOESM6_ESM.xlsx-DESEQ_D0VSD1-gene_short_name
Caption: biases in both static and dynamic methods by pipeline 2, using pooled data (Dataset **S5**)  Dataset S3-(3)

Genes (279): SPARC, RGS1, PRICKLE3, SLC5A8, PSMD1, ATP6V1B1, EGR3, LY6D, AHCY, MCL1, TMEM171, MFAP4, IL36G, MYO5A, LTBP4, PDIA4, CTNNB1, PLEKHO1, MYADM, FOS, NUCLEOLIN, CD44, TGM2, MUSTN1, ACTB, AOX1, PRXL2A, MXRA8, KTN1, SH3BGRL, CHD1L, TJP3, SLC5A1, KRT36, ARRDC3, ERF, JUN, SERPINB2, CHP2, HM13, F2RL1, SFRP1, COL3A1, ECM1, IGLL1, MCM2, CAMK1, TXNIP, IL36B, SPRR3, CXCL6, KRT6B, WNT5A, MYC, GGCT, PNPLA2, ARHGDIG, PPP1R15A, PTPRCAP, MCM5, CHCHD10, TCP1, YWHAE, ADAM15, JUNB, RHOC, AP2M1, MIDN, SIAH2, SARAF, PERP, IL19, BHLHE40, CCL8, HNRNPL, RNF213, JCHAIN, BLOC1S5, CCDC80, GPR160, IVL, PARVA, ZFP36, CAV1, PRSS27, GK, PIN4, C2, DDAH2, DUSP1, DCAF16, EEF2, NPM1, TRIM28, STK17B, ATP5F1A, COXFA4L2, MACROD1, RIGI, GBP4, ID1, LYPD3, AGPAT2, MEDAG, SDS, MAOA, CALU, ZFP36L1, PSAT1, VIM, CYYR1, CD109, LRRC8E, SERPINB6, CLTB, APEH, POSTN, DUSP7, SLC1A1, PHGDH, MRPL2, USP18, ISG20, MCM7, GDPD2, FMO5, ADORA2B, TNC, SLC20A1, IMMT, RAP2B, PRDX2, PSMC5, ATF3, CDKN2B, MCM4, TCAF2, BARX1, EGR1, IGFBP6, PLVAP, TTC38, GRN, PBXIP1, BSG, CMPK2, CRNN, GRIP2, FABP4, ANXA7, CYP26A1, SERTAD3, LAMP1, ECHDC3, RPL15, TARDBP, ZYX, SULT1A1, CLTC, EMCN, WARS1, TICAM1, CCL21, P4HB, TIMM8B, TOB1, TTLL10, MRFAP1, PKM, OOEP, ETFB, LGALS9, BTBD6, HSPA5, ALAD, SEMA3B, PPP1R2, PGK1, HSPB8, HNRNPU, OXA1L, PSORS1C2, MNMIP1, ACP3, FOSB, CDCA7, CLDN4, CRYAB, HYOU1, EGFR, CLDN7, MUC1, CCN1, PAICS, AK1, ANXA1, HBEGF, MYL6B, TSPAN4, FOSL1, IGFBP3, NDEL1, KLF4, TUBB6, APP, TPM3, SLC25A25, RND3, ATIC, SNX5, OSGIN1, PTGS1, PSMB10, AREG, BNIP3, CXCL8, DARS1, PDLIM2, TMEM165, SERTAD1, IRF6, BTG2, APOBEC3A, APOD, ETHE1, GJB6, ID2, PCBP2, TOB2, CLDN1, ETS2, TMEM253, PAQR6, CTSK, PARP9, BLVRB, PAM, EIF1, TUBA4A, PLPP3, ZNF207, ERRFI1, RCAN1, LRCH4, NDUFB9, HMGB1, NR4A1, MISP, MKNK2, DUSP6, PER1, CHI3L2, STAT3, EEF1A1, CNTROB, IGFBP2, KRT80, ARG1, RBBP7, HS3ST6, RHOB, KRT5, PRR5L, PPP1R10, CD99, KLF10, ZNF428, XPC, GLUD1, CXCL11, TPM4, PPDPF, KPNA2, KLF6, LYPD2, UMPS, ATP6V1F, MAGIX, UBIAD1
Column: 41598_2018_37397_MOESM6_ESM.xlsx-DESEQ_D0VSD3-gene_short_name
Caption: biases in both static and dynamic methods by pipeline 2, using pooled data (Dataset **S5**)  Dataset S3-(3)

Genes (466): NDUFA8, CRIP1, GLUL, CYP1B1, CTSK, SNRPD2, ZNF358, SNX8, CD74, RANGRF, MGP, GTF3C5, ECSIT, BSG, TECR, MCRIP2, MRPL28, RPL8, EIF3K, COMMD4, SELENBP1, RPS27, NDEL1, UQCR11, COL6A1, RPL23A, BLOC1S1, NDUFV1, ARMC7, RPL13, GSS, UPP1, UBXN1, ENDOG, TGM5, RABAC1, RPLP2, IMPDH1, ISG15, TFIP11, RABGEF1, RPS9, ARRDC4, KCNK5, RPL28, PLP2, HS6ST1, PHPT1, TMPRSS13, CD3D, DDRGK1, MRPL41, GRHL3, DDT, PRKCH, NQO2, METTL27, NDRG1, SAMM50, OXA1L, MAPK8IP1, MRPS11, PLPP3, PHAF1, RPL35, PFKFB4, JOSD1, FAM43A, RPS4Y1, TPM4, S100A1, IGFBP3, PHLDB3, PABPN1, CLDN5, C1GALT1, NDUFS2, MRPL23, RPS8, PGRMC2, S100A4, RPL19, APOE, LPAR2, MRPS12, TXNRD1, ATF3, RPL10, PHGDH, ATP6V1C2, AMDHD2, RPS14, ATF5, RPS20, RPS19, SCNN1A, CHKB, MIDN, BGN, TMEM205, PHF12, PMF1, NOLC1, IVD, SIRAL2, PNKD, CNTROB, ZDHHC3, NFIL3, IVL, CLN8, SPC24, GRAMD2B, LGALS1, PTK6, TIPARP, VPS25, DHCR7, RPL13A, OVOL1, BAG6, CPT1A, IGFBP6, S100A2, GCHFR, ANAPC11, VWF, FNBP1, PAM, CD82, BCL2L13, MAT2A, EEF2, PIN1, FXYD3, NECTIN4, PPIF, D2HGDH, AIP, SAP30BP, PIN4, SUCO, CDC42EP5, POLR2L, PSMB3, RPS2, MCL1, DYNLL1, MAOB, GSC2, NME3, BHLHE40, MICOS13, ALKBH6, ARPC5L, EPN3, SWAP70, KCTD11, RPS11, SELENOO, VPS51, FIS1, ALDH2, RPL15, CISD3, TRIM62, CGNL1, ZNF598, RARA, COQ7, PIM3, BACC1, MFGE8, AKIRIN2, NDUFB6, RPL24, RPL27, EIF3D, SLC25A11, ZNF385A, RPL36, FTL, ATP5F1D, NFIX, WNT5A, MARVELD1, RPS5, UBA7, RGS1, PPIB, NSMCE1, EPHX1, VSIG10L, RPLP0, SIRT7, RPL37A, KRT19, RPL10A, LITAF, RPS3, NFIC, MARK3, RPL18A, ALDOA, ACOT8, PTPA, SMS, RCN3, PRLR, TXNDC5, SLC5A2, ZBTB48, RPL7A, PYGB, SLCO4A1, FOXA1, ELMOD1, KLF10, ATP5MC1, ERCC1, AFDN, GPX3, BCL6, PSMB10, CTSZ, APOD, ISOC2, SETD5, ALDH1A3, RIT1, NFKBIL1, TRAPPC4, IL4R, BCAP31, TRIOBP, NCK1, RPS29, GNL3, COPE, DGCR6L, PLIN2, SLC20A1, PSAT1, MRPL36, EFNA1, JCHAIN, ERLIN1, DHPS, SELENOW, ATP5MC2, MGST3, SLC67A1, BNIP3, EIF6, C2CD2L, KRT80, RPS7, THAP7, SIAH2, STXBP2, CDPF1, ZDHHC4, TANGO2, C1orf116, RPL23, FXYD6, NDUFA7, SDF2L1, ARG1, TMED1, RPS21, TRIM28, GSTM1, IFITM3, ABHD11, RPSA, IRF7, GSPT1, CYP51A1, ADGRF4, ARRDC3, DPM3, RPL32, CUEDC1, CYP26A1, FLT3LG, FAU, EEIG1, ERRFI1, TMEM223, TICAM1, EIF3G, TCTA, GSTK1, EGLN3, ARFGAP3, PDK3, LAMP1, PLBD1, RHBDL1, BAD, LRRC59, PRXL2B, YIF1B, HINT2, PISD, MRPL10, KCNK6, RPS26, NDUFA13, LONP1, MALL, MATK, CYTH2, MRPL40, IGFBP2, PRKCSH, GJB6, PLCG1, PIAS2, PRDX6, FUT4, THAP3, PMVK, IL36RN, IGFBP5, STK26, C1QC, KRT5, CCNL1, TRAPPC6A, MAFF, ESD, GSTA1, TST, B4GALNT3, COX4I1, KIF1C, TTC38, LAMTOR4, TMEM229B, STUB1, NUDT1, PIP, RNASEH2C, EBP, SQLE, MESD, ACADS, MRPS34, ZMAT5, KRT36, FAM234A, TMEM101, PUSL1, RAPGEF3, EHD1, POLR1D, COQ9, ISYNA1, CXCL16, CYCS, RPL18, ELF5, CUEDC2, SLC2A4RG, MEF2D, RALY, NOP53, DRC12, PCED1A, MED11, ODC1, LGALSL, CTTNBP2NL, CDK2, SSR2, PPFIA1, NOP58, RPL31, ANKRD22, AQP5, MED29, PDE6A, COX5B, SMDT1, NAA40, TGM2, RPL3, PPP1R18, SPATA20, AHCY, AURKAIP1, B3GAT3, ANTKMT, ATP5MJ, PLA2G4F, MRPL11, POSTN, PCF11, EEF1G, RPS18, ATG4D, PRDX2, INSIG1, SLC30A1, HK1, VIM, RPL6, TYROBP, ARFRP1, MSMO1, PRDX5, MTFR1, ACSF2, MAOA, NUDT14, CCDC85C, EIF2S1, PRSS53, CFD, LSM2, NUDT8, BPNT2, NUS1, MAP1LC3A, TRAPPC5, PRDM1, COL6A2, DUOX2, PKP3, RPL4, STRN3, RPS12, RPS10, GRK5, SSR4, SLC25A5, RPS16, CDK5, PPRC1, SACK1G, C1QA, MPST, FKBP8, OTUB1, DENND6B, EMCN, ALDH4A1, PPP1R10, ALOX15B, RPL39, ADORA2B, MVB12A, RPS17, RPUSD3, PRXL2A, SPARC, CYC1, GAMT, NR4A1, EEF1D, ETS2, YIPF3, JARID2, RNF115
Column: 41598_2018_37397_MOESM6_ESM.xlsx-DESEQ_D0VSD7_W_B29-gene_short_name
Caption: biases in both static and dynamic methods by pipeline 2, using pooled data (Dataset **S5**)  Dataset S3-(3)

Genes (215): TMEM229B, RPS10, OGDH, SACK1G, TAX1BP3, EIF4G2, DUOXA2, NONO, GPX3, JCHAIN, SELENBP1, CSTB, VIM, FAM43A, ANXA2, CLIC1, PMVK, HNRNPL, GJB6, RHBDD1, FUT4, LGALSL, PCBP2, SRSF6, PRLR, ARRDC3, PIM3, EIF3H, MALL, COQ2, GRHL3, TXNDC5, RPS4Y1, MCL1, ETS2, ATP5F1A, EEF2, DMKN, SUCLG2, SQLE, HMGCS2, NFIX, IGFBP2, SFN, SLC5A6, SLC44A1, SIRAL2, CTNNB1, NQO2, ACO1, WFDC5, ATP6V1F, DHRS7, GSS, TRABD, CD44, RPL7, KRT5, PPIF, PFKFB4, CAMK1, CCNI, TJP3, RPS6, IGFBP6, MAOA, OVOL1, TPM4, LARP7, MESD, GHITM, WDR83, LAMP1, ANKRD29, PDK3, EEF1A1, PDE6A, GLG1, EGFR, CKB, CBR4, ALDH3A2, NAB1, MAOB, KLF5, PLBD1, VDAC2, LMO4, SCNN1A, AK2, OXA1L, RPL37A, VHL, FHL1, ADAM15, ARPC5L, FOXA1, MFAP4, MSRA, NDRG1, MSMO1, GLUD1, LIFR, NR4A1, PTBP1, SLC6A4, PRDX3, CHST4, ATP1A1, RPL32, HMGB1, PPP1R10, PSAT1, RPL4, APOD, DUOX2, ZNF598, RPL6, HK1, KLF12, PDLIM2, KCTD11, ANKRD22, CAT, TGM1, BAMBI, RHOC, CCL20, GBA3, TGM2, IL17RC, DEDD2, COL15A1, KLF10, CHP1, IQGAP2, ERRFI1, WNT5A, IMPDH1, FXYD6, ATIC, ZFP36L2, EIF3E, PTPMT1, SLC25A21, ODC1, GSC2, GSTM1, COL3A1, FH, IVD, BNIP3, SHMT1, EGLN3, POSTN, PLA2G3, IGFBP3, SFRP1, PYGB, PABPN1, COQ9, TIMP3, EMCN, TUBA4A, PTGR1, TGM5, ARG1, RPL5, RPL23A, CYP51A1, TMBIM6, PRSS53, MAT2A, YWHAE, TICAM1, COQ7, PISD, CXCL16, MYLIP, GRIP2, RPL15, SULT2B1, RPL18, NDEL1, BDH2, PAM, COL5A2, PARVA, IL6ST, PTPRCAP, DES, KLHDC3, SDHD, SPARC, ELOVL1, EPN3, DST, ALDH4A1, DRC12, HADH, C1orf116, SLC30A1, COL6A1, PRXL2A, ZNF185, CLSTN1, TTC38, PLIN3, OCIAD2, PLPP3, RPL31, RHOD, ARRDC4, LYPD2, CYCS
Column: 41598_2018_37397_MOESM6_ESM.xlsx-DESEQ_D0VSD7_WO_B29-gene_short_name
Caption: biases in both static and dynamic methods by pipeline 2, using pooled data (Dataset **S5**)  Dataset S3-(3)

Paper: PMC6345883 (part 12 of 17)
